Paper: PMC5257279
Source: Rummagene, which extracts columns of genes from supplementary tables. Genes are given as human symbols even where the study used another organism, and not in the table's order.

Column: v1.xml-Table_1-Genesymbol
Genes (18): TUBB2B TUBB TUBA1B DCTN2 MAP1B TUBA3C TUBA1A TBCB TUBB4B MAP4 TUBA3E TUBB6 TUBB3 TUBA8 TUBA1C TUBB4A TUBA3D TUBA4A
